Gene lists read by software from the paper's tables and supplementary files (Rummagene). Names were converted to human gene symbols, whatever the organism studied; row order is not kept.

Genes (14): KRT1, KRT10, KRT14, KRT15, KRT16, KRT17, KRT18, KRT19, KRT20, KRT3, KRT4, KRT5, KRT7, KRT9
Column: AOR-49-1132-s001.docx-4-Kidney

Paper: PMC12179758
